Paper: PMC5992580
Source: Rummagene, which extracts columns of genes from supplementary tables. Genes are given as human symbols even where the study used another organism, and not in the table's order.

Column: main.nxml--Gene
Caption: **Table 2**  Candidate variants in six families with hereditary diffuse gastric cancer without CDH1 pathogenic variantsPALB2RECQL5MSH2ATRNBN
Genes (5): NBN RECQL5 PALB2 MSH2 ATR
